Paper: PMC6796419
Source: Rummagene, which extracts columns of genes from supplementary tables. Genes are given as human symbols even where the study used another organism, and not in the table's order.

Column: 12920_2019_Article_581.nxml--Symbol
Caption: that were filtered out of (1) due to low counts are listed in Tables **11**  Putative early response genes in HD+ BA9 from Fig. 5 quadrant IIFOSBNPAS4NEAT1_2EGR4OLR1ARCDUSP2NR4A2EGR1RP11-766F14.2ICOSLGSEMA3B-AS1ABRARP11-339B21.10EGR2NR4A1IER5ERFRP11-404G16.2ACTRT3
Genes (20): CCDC33, CCL19, CDHR4, CX3CR1, DDI2, DHFR, DYDC2, HSPH1, LRRC71, LTF, NPIPA8, NPIPB15, PDE10A, PTGS2, RPL17-C18orf32, RPS10-NUDT3, SIK1, SLC38A5, THBS1, TMIE

Column: 12920_2019_Article_581.nxml--ENSGID; 12920_2019_Article_581.nxml--Gene_symbol
Genes (11): AQP9, CAPSL, CFAP157, COL22A1, FCGR3B, MAPK15, MMP8, MYLK3, SPAG6, TVP23C-CDRT4, USP43

Column: 12920_2019_Article_581.nxml--Ensembl_ID
Genes (16): ABRA, ACTRT3, ARC, C4orf54, DUSP2, EGR1, EGR2, EGR4, ERF, FOSB, ICOSLG, IER5, NPAS4, NR4A1, NR4A2, OLR1

Column: 12920_2019_Article_581.nxml--Gene_name
Genes (15): ABRA, ACTRT3, ARC, DUSP2, EGR1, EGR2, EGR4, ERF, FOSB, ICOSLG, IER5, NPAS4, NR4A1, NR4A2, OLR1
